Paper: PMC11738991
Gene lists read by software from the paper's tables and supplementary files (Rummagene). Names were converted to human gene symbols, whatever the organism studied; row order is not kept.

Column: 41587_2024_2161_MOESM5_ESM.xlsx-SD1_BT21_tumor_functional_snvs-Unnamed_69
Genes (243): ABCC12, ACSBG2, ACSL6, ADAM18, ADAM7, ADAMTSL1, ADGRB2, AHCTF1, AKAP6, ALB, ALOX12, APCS, ARHGEF25, ATP1A1, ATP5MJ, ATP6V0A4, ATP8A1, ATR, AVEN, BRAF, BRPF3, BRSK2, BRWD1, C20orf144, CACNA1H, CAMKK2, CAPN14, CARD11, CD1E, CD44, CDCP1, CDK10, CDKN2A, CELF4, CEMIP2, CHL1, CHSY1, CIPC, CLEC4F, CLSTN3, CNTN4, CPM, CSGALNACT1, CTF1, CTIF, CXXC1, CYLC1, DLGAP1, DNAH6, DOCK11, DOCK3, DPF2, DPY19L3, DSCAM, DYRK4, ECE2, EGFR, EHHADH, EIF3H, ELFN1, ELMO1, ENG, FADS3, FASTKD5, FCHSD2, FGD3, FMO1, FSAF1, FSIP1, FSIP2, GABRA3, GALNT15, GALNT6, GCC2, GJB3, GLUD1, GPR153, GRIK4, GRIN2A, H3C2, HCN1, HCN3, HECW2, HEPH, HHATL, HMGXB3, HTR3C, ICE2, IGSF10, IL17RC, IMP4, IZUMO3, KALRN, KCNA5, KCNC3, KCNT1, KIAA1586, KIF27, KIF4B, KLHL11, KRT33B, KRTAP2-4, LCE1F, LCN9, LEPR, LILRA6, LRIF1, LRP1, LRP1B, LYRM9, MAD1L1, MAGEA6, MALRD1, MATK, MED7, MLIP, MTOR, MUC16, MXRA5, MYBPH, MYEOV, MYH2, MYH3, MYOM2, NADSYN1, NCEH1, NCOA1, NFXL1, NLRP2, NOC2L, NUCLEOLIN, NXPH3, OR10X1, OR4A47, OR51M1, OR6B2, OR7A17, OR8I2, OTOG, OTOGL, PABIR2, PCDHA11, PCDHB7, PCM1, PDE4DIP, PHACTR1, PIK3CG, PKDREJ, PKHD1, PLCZ1, PML, POLR1C, PPIP5K2, PPP1R3A, PRELP, PRKAR1A, PRKG1, PRKG2, PRPF40A, PRRT3, PSMD14, PTPN22, PUM2, PYGL, QSOX2, RALBP1, RASSF9, RELN, RITA1, RNF141, RPL7L1, RPS4X, RPTN, SBF1, SCN11A, SCN9A, SDE2, SEMG2, SHANK3, SHISA9, SI, SIRPG, SLC22A25, SLC30A3, SLC35F3, SLC39A10, SLC6A7, SMARCB1, SMOC2, SMTNL2, SNX31, SOWAHB, SPATA31E1, SPEM2, SPTBN2, SPTBN5, STAB1, STRADB, SYCP2, SYNDIG1L, TBC1D10C, TBC1D9, TBX15, TCL1B, TENM3, TEX55, TFAP2B, TLDC2, TMEM232, TMTC3, TNFRSF21, TNRC18, TOR1AIP2, TOR1B, TP53BP1, TPH2, TRMO, TRMT1L, TRPC6, TSPAN12, TVP23B, UBA3, ULK2, VGLL3, VWC2, WNT3A, WNT8A, WWOX, XKR3, XPO6, ZBBX, ZDHHC4, ZFHX4, ZFP14, ZFP30, ZNF337, ZNF398, ZNF502, ZNF546, ZNF585A, ZNF639, ZNF839, ZSCAN18

Column: 41587_2024_2161_MOESM5_ESM.xlsx-SD1_BT21_cell_line_functional_s-Unnamed_69
Genes (247): ABCC12, ACSBG2, ACSL6, ACTR3, ADAM18, ADAM7, ADAMTSL1, ADGRB2, AHCTF1, AKAP6, ALB, ALOX12, APCS, ARHGEF25, ATP1A1, ATP5MJ, ATP6V0A4, ATP8A1, BRAF, BRPF3, BRSK2, BRWD1, BSDC1, C20orf144, CACNA1H, CAMKK2, CAPN14, CARD11, CCDC57, CD1E, CD44, CDCP1, CDK10, CELF4, CEMIP2, CHL1, CHSY1, CIPC, CLEC4F, CLSTN3, CNTN4, CPM, CSGALNACT1, CTF1, CTIF, CXXC1, CYP4A11, DAP, DGKD, DLGAP1, DMTF1, DNAH6, DOCK3, DPF2, DPY19L3, DSC1, DSCAM, DYRK4, EBF4, ECE2, EGFR, EHHADH, EIF3H, ELFN1, ELMO1, ENG, FADS3, FASTKD5, FCHSD2, FER, FGD3, FMO1, FSAF1, FSIP2, GALNT15, GALNT6, GCC2, GJB3, GLUD1, GPR153, GRIK4, GRIN2A, H3C2, HARBI1, HCN1, HCN3, HECW2, HHATL, HMGXB3, HTR3C, IGSF10, IL17RC, IMP4, JAG1, KALRN, KCNA5, KCNC3, KCNT1, KIAA1586, KIF27, KIF4B, KLHL11, KRT33B, KRTAP2-4, LCE1F, LCN9, LEPR, LILRA6, LRBA, LRIF1, LRP1, LRP1B, LYRM9, MAD1L1, MAGEA6, MALRD1, MATK, MED7, MLIP, MMADHC, MS4A18, MTOR, MUC16, MYBPH, MYEOV, MYH2, MYH3, MYH4, MYOM2, NADSYN1, NCEH1, NCOA1, NFXL1, NLRP2, NOC2L, NUCLEOLIN, NUP54, OR10X1, OR4A47, OR51M1, OR6B2, OR7A17, OR8I2, OTOG, OTOGL, PBX4, PCDHA11, PCDHB7, PCDHGC5, PCM1, PDE4DIP, PHACTR1, PIK3CG, PKDREJ, PKHD1, PLCZ1, POLR1C, PPIP5K2, PPP1R3A, PRELP, PRKG2, PRPF40A, PRRT3, PSMD14, PTPN22, PYGL, QSOX2, RALBP1, RASSF9, RCOR3, RELN, RITA1, RNF141, RORC, RPTN, SBF1, SCN11A, SCN9A, SDE2, SEMG2, SHANK3, SHISA9, SI, SIRPG, SLC22A25, SLC30A3, SLC35F3, SLC39A10, SLC5A11, SLC6A7, SMARCB1, SMTNL2, SNX31, SOWAHB, SPATA31E1, SPEM2, SPTBN2, SPTBN5, STAB1, STRADB, SYCP2, SYNDIG1L, TBC1D10C, TBC1D24, TBC1D9, TBX15, TCL1B, TENM3, TEX55, TFAP2B, TLDC2, TMEM232, TMTC3, TNFRSF18, TNFRSF21, TNRC18, TOR1AIP2, TOR1B, TPH2, TRMO, TRMT1L, TRPC6, TSPAN12, TVP23B, UBA3, VGLL3, VWC2, WNT3A, WNT8A, WWOX, XKR3, XPO6, YTHDC1, ZBBX, ZBED6, ZDHHC4, ZFHX4, ZFP14, ZFP30, ZNF337, ZNF398, ZNF502, ZNF546, ZNF585A, ZNF639, ZNF839, ZSCAN18
